Paper: PMC13786788
Gene lists read by software from the paper's tables and supplementary files (Rummagene). Names were converted to human gene symbols, whatever the organism studied; row order is not kept.

Column: 13073_2026_1823_MOESM1_ESM.xlsx-Table_S3-Unnamed_1
Genes (10): ANGPTL1 CR1L FMO1 GORAB HMCN1 KDM5B QSOX1 RABGAP1L SFT2D2 TOR3A

Column: 13073_2026_1823_MOESM1_ESM.xlsx-Table_S4-Unnamed_1
Genes (47): ASCL5 AVPR1B AXDND1 B3GALT2 BECN2 CACNA1E CACNA1S CEP350 CFH DCAF6 DHX9 F13B FMO1 GALNT2 GORAB GPR161 GPR37L1 HMCN1 LAMC2 NCSTN NID1 NME7 NMNAT2 NPHS2 NTMT2 OBSCN PCNX2 PLEKHA6 PSEN2 PTPRC PYCR2 QSOX1 RABGAP1L RD3 RGS2 RNASEL RYR2 SEC16B SLAMF8 SPMIP3 TATDN3 TNN TNR TTC13 VANGL2 VASH2 XCL1
